Source: Rummagene, which extracts columns of genes from supplementary tables. Genes are given as human symbols even where the study used another organism, and not in the table's order.

Genes (1510): LCP1, PTK7, DPY30, GXYLT1, GPNMB, PGLYRP3, KIRREL2, TCN2, EPHA2, IGF1R, UNC45A, B3GNT2, S100A9, UBE2F, AKR7A3, CCL7, LINGO3, FN1, GPC1, SLITRK5, PSG1, PPME1, GC, NANS, TBCE, SYK, NMT2, THBS2, NID2, SNTB1, PDGFRA, FGG, CD46, ST13, EMILIN3, BMP10, PDCD1LG2, CXCL2, RNASE2, SERPINB1, HMBS, GPD1, PRPSAP2, SMOC2, PPIL1, CCDC80, CHGB, APOC3, NDST1, ANGPTL1, HTATIP2, MDH1, HBZ, STAT3, IL27RA, DYNLL2, MAPKAPK2, PPIF, HS3ST3A1, SULT2A1, SOD3, FAM20B, C2, ART3, ASPN, CD244, CLEC1B, TMEFF1, TIRAP, CA1, CTSS, KLK11, ACAN, CXCL11, ENTPD5, PYGL, FLRT3, MPO, CALCOCO2, PIANP, CNP, CTSF, ASRGL1, TYRO3, COL2A1, CRISP2, LMAN2L, NCAN, PRKCSH, SIGLEC9, CA10, COLEC12, LILRA4, CFHR5, TCN1, RSPO1, SUGT1, GNGT2, LY86, AS3MT, SERPIND1, CLEC12A, VPS26A, HINT1, FABP4, F13B, CCT5, VEGFC, IMPDH1, CST2, LRP10, DLK2, IL36R, SAA1, GZMA, CHMP2B, FCN1, ADH1C, NTM, IL22RA2, NPTX2, TSG101, SLITRK1, APOA5, CHRDL2, VPS4A, EPHA1, GP5, ENPP7, FCRL4, IL2RA, DCLK1, OSMR, TNFSF8, KLK15, ATF6B, APOM, REG1B, GLCE, RPIA, PROC, EPHA5, PNLIPRP1, NTNG1, TXNRD1, LCN1, F10, PLXNC1, IL33R, SORD, FAM151A, CBLN4, ADAMTSL1, PIP4K2A, CAPZA1, UCMA, SRI, HEXB, COLEC10, PDGFRB, TNFRSF21, PDGFRL, XRCC4, PCNP, LIPN, NTRK3, PCDH9, FGFBP3, RNASE3, TRIL, DKK3, SELPLG, CLSTN2, FABP2, MASP1, PPP1R1A, IGF2R, ANGPTL4, DKK2, PRSS8, ARSK, NADK, AMY2B, GREM1, CPM, GCDH, PPIA, CLEC11A, NID1, ARHGEF25, ENG, TSTD1, PEBP1, VIT, PMM2, RAB5A, GAS6, SULT1A3, GALNT3, IL10RB, LILRA2, RDX, TFPI2, LILRA6, PDLIM1, PARK7, LILRB5, PGLYRP1, MAPK9, CHAD, DNAJB12, PRSS22, NT5E, CALCB, EPHB6, CCL5, CTRB2, PDHX, NAGLU, DBI, QDPR, IMPA1, SMOC1, TGFBI, AOC1, USP8, GP6, COL10A1, BCAN, ERLEC1, BCHE, ITIH2, TWSG1, PLEKHA7, IGFBP3, NFU1, EPHB1, PROS1, PCOLCE, FCRLB, ADH1A, FGFBP1, TNFAIP6, CD300C, MMP19, GLO1, KL, FAP, PRPSAP1, COL6A1, GPX1, CELA2A, TREM2, HEXIM1, ICOSLG, PLAT, APRT, PLOD2, NLGN1, CSK, MAPK12, VIM, TLL1, DNAJB4, MAPK3, VWA2, NSFL1C, DEFB1, LYN, PGM1, CREB3L4, IL6ST, LRRC32, SPINK2, IFI16, MMP13, HAVCR2, ARSB, PLXND1, LRP4, PGLS, IDH1, BPI, APEX1, VOPP1, VTA1, HSPA13, CAT, POMGNT2, TIMP4, CBR1, CES1, IL20RA, AMY1A, ACYP2, TEC, HADH, UPP1, LILRB2, TAX1BP3, SPINT1, BPIFB1, HAGH, CPZ, PDCD6IP, SNX1, AGFG1, EFEMP1, CAPN2, GSN, PSMD9, CCL16, RAB1A, ALDH3A1, MGP, GSS, LRRC4C, PATE4, PRSS3, ENPP5, PMEL, ANPEP, DCN, SERPINE1, LIN7B, ENTPD6, IL1R1, SVEP1, SFRP4, ERBB3, INSR, SPINK5, NPNT, SH3GLB2, NMB, FGFR3, S100A14, CHST15, TMEM132D, FAM20A, ACTN1, PRG3, ISLR2, MAN1A2, NOG, RBP4, CHIT1, MICA, LYVE1, TFPI, CFHR4, F11, FCGR2B, MDGA2, APOE, TESC, ADH7, CA3, ANGPT1, MAPK14, NCR1, ACE, FAM177A1, PDE5A, KLK10, CCL25, CRISPLD2, AGT, SNX8, SPINK7, PKDCC, OXT, FRZB, TMEM106B, FABP1, FOLH1, NAAA, BOLA3, TREML2, IFNL3, AKR1D1, ARL3, LILRB3, CCL21, S100A6, NFASC, SH3BGRL2, EFNB2, CNTNAP2, DUT, CRK, PRCP, ARF4, CD109, RMDN1, PLCG1, GMFG, RNPEP, PYY, NOTUM, CSRP1, CCL11, RGMA, EPHA10, C1QL1, FLT4, UNC5C, CRIPTO, MINPP1, SHH, MXRA8, CD68, ST8SIA6, FMOD, FAH, ALDOC, SAA2, OVCA2, TPSB2, C4BPA, CLN5, NTN4, ARHGDIB, CDCP1, TNR, LGALS4, PLD3, TCL1A, GHR, LAMC2, IDUA, EDAR, FSTL3, SHC1, HTN3, SERPINA9, IL9, CRLF1, SMPDL3A, EIF1AD, EDIL3, YWHAH, STIM1, PLXNA1, IDI1, NPPB, IL1RAP, NRP1, TXNL4B, TPT1, PSAP, ULBP3, AFM, ADGRE2, ASL, SPINT2, RAB21, GMPR2, CYB5R2, ACP5, GLIPR2, GSTM1, LRIG3, GLRX3, LRRC15, FLII, CBLN1, CLPS, NUDT9, HDGF, ALPP, FAM3D, C3, ALAD, TRIM3, ACADVL, ADAMTS13, CDH5, APOL1, GSTT2B, SERPINB8, PEAR1, ANGPT2, CXCL6, SPINK4, CDNF, ENDOU, COMP, CHGA, NQO2, DNAJC10, PCYOX1, PPCS, IL12RB1, DNAJA4, SRA1, NDNF, ACVRL1, CD55, DPEP2, LGALS2, HK2, IL18RAP, SPOCK2, GLUL, STAMBP, SFRP1, NT5C3A, FCRL1, PF4V1, GNRH2, ICAM1, GSTA1, CNTN1, DNAJC17, MMP10, ANXA2, PLEKHA1, SPOCK3, CD58, LANCL1, CRTAC1, ERAP1, PCOLCE2, SIGLEC6, CHST9, S100A12, SMPD1, RTP4, GPT, REG3A, CLEC3B, CR2, COLEC11, HSPG2, UBE2K, PTGFRN, PDLIM4, GUK1, PREP, CHMP2A, GSTZ1, CPXM1, CPOX, APOH, DPP7, MFGE8, PIP, DNER, TNFRSF1B, DLK1, PI3, GAA, MATN3, SPON1, LGR5, ELANE, VAV1, PHPT1, B3GNT8, EPB41, MBL2, USP15, TIMP2, IDI2, DDX19A, KIR2DL4, MFNG, CASP3, MTIF3, KIR2DL3, DNAJB11, C1QTNF9, GCKR, AP1G2, VNN2, PCK1, BPGM, APOL3, CHL1, SEMA6A, GSTM4, RET, AK1, SLITRK3, SERPINH1, CCNH, MIA, TAC1, TNC, CCL15, NCF1, S100A4, EFHD1, FJX1, NT5C, OMD, ACP6, CSF1R, GCA, ERAP2, PPIH, SERPINA11, SEMA6B, CXCL16, TNFRSF6B, FGF2, PSMB4, MYBPC1, S100A7, SERPINA3, SIGLEC15, SERPINF1, PTPRJ, CREG1, TALDO1, KNG1, RAC1, SNUPN, HEBP1, GBP1, PRSS27, EGFLAM, IFNAR1, RNASE1, CACYBP, SCARF1, INHBC, PXDN, NQO1, ANXA4, WFDC2, PSME2, TNFRSF10D, LEAP2, ITIH3, CADM2, REXO2, RRM1, ACAT2, FKBP7, DSCAM, TXNDC5, IL17RD, CCL23, LGALS9, LGR4, BTD, PLA2G7, FKBP2, TPSAB1, LPO, G3BP1, ADSL, FCRL6, CEL, APOF, DKKL1, BOC, ANXA7, HAPLN4, CNTFR, NT5C2, RBP1, ADH4, UGT1A1, HGFAC, IBSP, GLRX, UFC1, CD248, SEMA4A, OLFM2, AKR7A2, EIF2B1, STARD5, MAX, GUSB, TYMP, DPP4, GSTO1, FASN, NPTX1, MTHFD1, FSTL4, COL6A3, SPATA20, GNS, UGT1A6, CCL18, SIRPB1, CRADD, CLSTN1, ACY1, PNKP, PRDX1, NMRAL1, LUM, ESD, PF4, DDAH1, GRHPR, LOXL3, PSG7, LGMN, MGAT2, DLL4, AKR1C4, FHIT, PPIE, LRPAP1, SPARCL1, AMBP, TGM2, TNFSF13B, MTHFSD, PRKCA, IL1RN, LINGO1, TNFSF15, TAPBP, NCK2, AIF1L, CHST12, PSG9, CST5, CST7, MMP1, B4GALT1, NUDT12, NPW, CPB2, ST6GALNAC6, RTN4R, EPHB4, C1S, PGLYRP2, SERPINA5, LBP, B4GALT7, CFHR1, MXRA7, NAGPA, PSG5, SPINK6, HS3ST3B1, IGFBP6, STC1, DDT, TPST1, BDNF, SBDS, PLA2R1, NELL1, STMN1, EFNA4, HSP90B1, ICAM5, RSPO3, CNTN4, ROBO1, APMAP, ANG, DCXR, ENPEP, CTSB, GAS1, ECI2, TEK, FERMT3, CXCL1, FCGR2A, SFTPD, PPP2R5A, APLP2, EFNA5, GM2A, SWAP70, AGER, MMAB, MLN, BOLA1, SERPINA10, C6, KRT5, SCARA5, COL15A1, CDON, CD200R1, CTSO, DECR1, MDGA1, MATN2, AIDA, F7, FBP1, UXS1, NAPA, NUDCD3, TF, PTGDS, AMIGO2, PTN, OAF, CCL28, SPON2, PDIA5, CTSH, TFRC, DTD2, C11orf68, CXCL12, RARRES2, WFIKKN1, PPIC, ACP1, ATRN, CCM2, ARFIP1, PPFIA1, BMP1, RGMB, SARS2, WFDC1, IL12B, HPGDS, VWA1, BIN1, CD48, KPNA6, TNFAIP3, CLMP, ECM1, STX7, ST3GAL1, THSD1, ROR2, ALCAM, SLAMF1, SEMA5A, ADAM23, DPEP1, PLAU, PSAPL1, ALKBH3, PSG3, HRG, NLGN2, ISOC1, CDH17, PNP, PDAP1, DDOST, GRN, KLK7, CTSV, EPHA4, SFTPB, FCGR3B, LANCL2, FCGR3A, QPCT, RPN1, LSAMP, APP, ENO3, INPP5B, HNRNPAB, CA11, UNC5B, ANTXR2, PRKCB, CD14, AGRN, RETN, PTPRU, GLRX2, TPI1, CLINT1, MANSC1, PLEK, PDGFD, FUT3, GFRA2, NEO1, CPNE1, AGRP, OBP2B, TFF1, RAB6B, BMPER, OLFM1, BLVRB, COL11A2, POR, GGA1, WIF1, RELT, ADH5, TOLLIP, ABHD10, CD209, TPST2, CYB5A, FETUB, CRKL, FKBP4, F5, APOBEC3G, TNXB, DAPK2, BCAT2, PLTP, CCL3L1, PLG, BCAM, PIGR, B4GALT6, ADH6, AHSG, GPC5, NOTCH1, A4GALT, SH3BGRL3, CD8A, TNFSF12, XPNPEP1, COLGALT1, SLAMF7, METAP1, DTYMK, C9, AKR1C3, SECTM1, HGF, CBR3, CLIC4, CA13, MDH2, DMKN, ANXA1, RBM17, MSR1, IFNLR1, ITLN1, SERPINB13, GMPR, POFUT3, TNFAIP8, MGAT4C, ASAH2, FAM3B, CRABP2, CFI, SPINK1, SAT2, GUCA2B, TLR3, REN, VEGFA, FBLN5, ADGRF5, SEMA3E, HSPH1, UGDH, DKK1, RNASE6, PRSS57, CRAT, CD33, WFIKKN2, LDLRAP1, CNN1, ATP1B2, FOLR2, TAGLN2, CACNA2D3, PPID, SCO2, QSOX2, RIPK2, C1QTNF3, PPA1, SRL, FCN3, RPE, DLL1, FUT5, ITIH4, SPARC, DAPP1, SHBG, UNC5D, COL6A2, GPX7, BPHL, PCSK7, LAG3, CAB39, IGSF8, GKN2, TNFRSF19, CCL14, UBLCP1, CCDC134, LILRA5, FKBP1B, DDX19B, CRHBP, ARRB1, GRB2, TNFRSF11B, IL17RA, ASGR1, PCSK1, APCS, CRTAM, MAPRE1, KDR, ST3GAL6, CNPY3, SHMT1, CST4, CPA4, RTN4IP1, CA6, NPL, ACBD6, C1QTNF5, FH, ANGPTL3, GGH, INHBB, LCT, IGSF3, IGFLR1, HP, OLFML3, ASPH, TMEM190, CRYBB1, MIF, NCAM2, ITGA2, POGLUT1, MAP1LC3B, IL15RA, MGAT4B, MANBA, PKP2, MICB, IRF3, NEGR1, CNDP1, LGALS3BP, PCSK9, GSR, UBE2N, SRGN, CHI3L2, BST1, COL9A1, CPB1, ASIP, PROK2, KREMEN1, EBI3, CILP2, CFD, IGLON5, NMI, PCSK2, IL16, EPHB2, CST1, TMPO, DSG2, ADK, ADIPOQ, CD300A, ABLIM3, SCARF2, CRP, FAM171B, NTRK2, ROR1, BTN3A1, MMP7, AIF1, CPN2, DARS2, PENK, PPM1A, HDAC2, IL7R, POSTN, SUMO3, KIAA1549L, CHST1, LECT2, GSTM3, GNPTG, APLP1, GLIPR1, JAG1, CAMK2D, NCR3, GALNT16, SIGLEC7, PLXNB2, MMP8, BPNT1, CSF2RB, CCL22, UBE2I, ESM1, FYN, DDX6, STAT6, IL17B, YWHAG, ITIH5, A1BG, CTSA, PRDX6, SCUBE1, GSK3A, TPP1, XXYLT1, CST6, IL11RA, FOLR3, SMAD2, C8G, LMAN2, SPINT3, EDDM3A, NAP1L4, GNPNAT1, LY9, FAIM, CHST4, THG1L, LTBP4, LRRTM2, VCAM1, LRP11, ENPP2, KLKB1, SCIN, PLCG2, ADAMTS5, LILRB1, PSMB1, CPLX1, GREM2, CNTN2, KLC1, SEMA7A, SPHK1, SEMA4D, SLIT2, SMTN, HPCAL1, ADAMTSL2, THBS3, LTA4H, ACOT13, S100A16, SAA4, HHIP, FLRT2, NME2, REG3G, MANF, METTL24, SIGLEC5, PGP, MANEA, CADM1, DOK2, PSAT1, NPTXR, ESAM, MATN4, TIMD4, LRP8, APOC1, SERPINA1, LRIG1, NRP2, SCG3, BRSK2, ZYX, ASF1A, LIFR, LY75, CLIC1, SERPINF2, TMEM132C, CTRB1, ADH1B, GGA3, GP1BA, TREM1, F2, SHANK3, NTF3, CCL8, PLA2G2A, FGL1, TNFRSF1A, APOA4, HYAL1, FGF7, COCH, PRDX3, TFF2, AP2A2, NT5M, CROT, CCDC50, KLK8, SERPINA4, ATXN3, SAR1A, MTRF1L, MFAP2, EIF5A, TRABD2A, DSC3, C1RL, CD200, ARHGAP25, LYPD3, HAPLN1, TMEM132A, GSTP1, MMP2, EVL, VWC2, PNLIPRP2, UST, STX8, JUND, LAYN, BDH2, TBL2, MFAP4, FBLN1, ENO2, SH3BP2, FREM2, TRIP10, RBP7, MYOC, B3GAT3, MX1, TGFBR3, SCUBE3, FCER2, SLAMF6, SEMA3C, SIGLEC12, ABO, PFKM, FCN2, ATOX1, ACADM, VAT1, MDK, TIGIT, IL1R2, SEMA3G, SLITRK6, FIS1, ACAT1, HSPA1A, SIRPA, H6PD, MRC2, TINAGL1, CEACAM8, RNASE4, TLR1, B4GALT2, CFHR2, NUDT2, VASN, LEFTY2, GDI2, COL18A1, OLA1, MAN1C1, FCRL3, ITIH1, SPP1, EIF4B, CNTN5, HBEGF, CBL, PRSS1, SERPINA12, TGM4, TIMP3, BTN3A3, GZMM, CCL17, LGALS3, DUSP28, CNRIP1, C5, CD5L, CLEC4G, MAP2K1, SIRPG, MYOM2, CD274, DEF6, MMP16, NUCB1, HSPB1, SEZ6L, XCL2, IL2RB, VTI1B, MTHFS, IGFBP7, NUDT5, HS6ST1, IGFALS, PILRA, ACAA1, PSG4, SLPI, TIE1, RECQL, FER, HK3, PDCD6, PDCD5, MAPK13, BMP7, KLB, AKR1A1, SELP, NEK7, YWHAB, GOLM1, GFRA1, EGF, ZFAND1, GLTPD2, FUT8, SCGB3A1, NAGK, GALK1, AKR1B1, PAM, IVD, SERPING1, CPQ, GABARAPL2, RRM2B, GZMK, UROD, HTRA1, GDF15, KYNU, RAD23B, POFUT1, CDHR5, UROS, RSPO4, FSTL1, REG4, CAPG, AFP, WFDC5, ANXA11, GFRAL, ITPA, CFH, PGD, HDHD2, P4HB, C1QC, MST1, IL6R, GNMT, NBL1, BLVRA, C7, TXNDC15, CCL3, TAPBPL, CLIC5, SERPINE2, THBS4, SERPINB5, SMAD1, INHBA, SELL, DNAJC30, IL23R, CHST11, TNFRSF17, CD59, LAP3, GBP2, IGDCC4, CD72, IL5RA, ART4, DECR2, IL18R1, TP53I3, FAS, PPT1, OGN, CHI3L1, HS6ST3, MAPRE2, PDIA3, FGFR1, CHKB, PRTN3, JAM3, CD4, NME4, AMY2A, TMEM132B, S100A2, IGFBP2, CRELD1, CRYZ, SIGLEC14, GNLY, KRT1, CFB, NTN1, HIBCH, ARHGAP1, IGLL1, MCL1, DLD, BTNL8, TXNDC12, PGAM2, CP, PTGR1, SELE, PCDH10, CR1, MET, GALNT13, OMG, PLXNA4, LDHA, CXCL9, NPDC1, MAN2B2, FAHD1, PCBD1, AZGP1, REG1A, ADAM22, EFNA3, LEPR, SMAP1, DTD1, CST3, GCLM, TBCB, CX3CL1, ENTPD1, CTSZ, CMPK1, RFK, IL18BP, PDXK, RNASET2, CCDC126, MMP9, CYB5D2, PLA2G12B, MANSC4, PAK4, MMP12, KLK13, CD177, ISG15, KLK14, LHB, EGFR, RARRES1, HAVCR1, GRAMD1C, QPCTL, NCAM1, UBASH3B, ECH1, ENGASE, HSD17B14, PLAUR, DSC2, RHOC, NOTCH3, MUC16, DPT
Column: mmc10.xlsx-Sheet1-Data_S9_Detailed_data_on_cis-pQTL_from_the_UKBPPP_database_related_to_STAR_Methods

Genes (1508): DDT, KDR, KLK10, HSD17B14, B4GALT7, RNASET2, STAT6, FAM3B, RAC1, UBASH3B, PGD, COLEC10, EMILIN3, TAGLN2, PLOD2, MTHFS, CNRIP1, PTN, MXRA7, PLA2R1, SERPINE2, CDCP1, COL6A3, FCN1, TNFAIP6, APLP1, TXNL4B, ENPP5, TCL1A, GSK3A, CD244, HK2, FLT4, LRIG1, B4GALT2, IRF3, ANGPT1, CHIT1, PSG1, CD109, PLEKHA1, IBSP, IFNLR1, TGFBI, CD55, XXYLT1, PGLYRP1, FLRT3, EDAR, RMDN1, FCRLB, GGA1, TNFRSF17, PCNP, CCL22, UCMA, GZMM, TXNDC12, CD274, NPTX1, ACE, HS6ST1, PRDX3, IL33R, C9, CXCL9, CSK, DDAH1, ESAM, SHMT1, PSME2, CHST15, GPC5, RBP1, KNG1, BTN3A3, TCN1, GSS, CNPY3, ADH6, GGA3, MAPK12, PILRA, PDGFRA, CFH, TNFRSF21, PMEL, LRRTM2, SCGB3A1, SCARF1, GFRA1, TNFSF13B, QPCT, ST8SIA6, HAVCR2, ASPH, RRM1, CPA4, SNX1, APOM, PEBP1, GC, CCDC50, MMP16, PEAR1, MUC16, ATRN, NT5C3A, ITIH4, NT5E, STIM1, ENO2, GNPTG, LGMN, SERPINF2, INSR, GDI2, HSPA1A, TNFSF8, MMAB, LCP1, VTI1B, SYK, MAN1C1, OMD, SPINK4, PGP, GAS6, PRPSAP2, JAG1, UROS, DPP4, GNGT2, CPOX, EGFLAM, INHBC, TOLLIP, CCL5, FABP2, AKR7A2, EFHD1, USP8, BCAM, SULT1A3, CAPN2, ADK, VASN, SLITRK3, CD59, GLUL, GZMA, CPB1, GLIPR2, ACY1, C1QTNF9, CBL, PPME1, VIT, CST3, CD48, CAPZA1, PSG5, SEMA3G, GP6, FN1, GLRX2, PTPRJ, GM2A, FGL1, H6PD, FHIT, SMAD1, RELT, CP, SELPLG, ELANE, RSPO4, VPS26A, B3GAT3, SPATA20, DLL1, TAPBP, UNC45A, OLFM2, HPCAL1, YWHAB, SAT2, B3GNT8, LIN7B, VIM, S100A12, GPD1, ARHGEF25, HEXIM1, PSMD9, PSG9, CNDP1, PLCG2, ENDOU, MSR1, IL1R1, LGALS4, LCN1, NEK7, INPP5B, CNN1, FAIM, SH3BGRL3, MTHFSD, ART3, CD33, FRZB, BST1, LANCL2, NEGR1, OXT, TMEFF1, ABO, HPGDS, SPP1, LUM, LY9, NTN1, BLVRB, KLK8, RIPK2, CRADD, IFNAR1, CNTNAP2, GPC1, SERPINA9, ADH4, SMAD2, PLG, REN, SAA1, CBR3, ABHD10, UBE2I, EIF2B1, AS3MT, IGSF3, LILRB1, ACP5, TIGIT, CDHR5, PGLYRP2, GSTP1, CYB5A, LRP4, SPHK1, NCAM1, PDHX, FERMT3, ADGRF5, TFPI2, PCSK9, RBP7, ASRGL1, IL11RA, TREM1, SIGLEC15, LMAN2, AMY1A, TGM4, CA3, CRHBP, PTGR1, DLK1, IDH1, GALNT16, FGFBP3, FCER2, TIMP4, SBDS, ITIH3, LRRC32, DKKL1, BTN3A1, PFKM, MMP13, STX7, GSTZ1, RAB1A, GBP2, SERPINB8, APLP2, PLTP, APOA5, CST2, NAGLU, LILRA4, COL11A2, BPNT1, FJX1, FGFBP1, MANBA, AKR1B1, BLVRA, SHANK3, KLK15, ANXA1, SMOC2, C2, MAP2K1, ST13, IL17B, RAB21, NAGPA, TEC, SNUPN, CTRB1, ROBO1, CHI3L2, PPIF, HSPB1, S100A6, DNAJC17, ATXN3, ENPP2, METTL24, ECM1, MDH1, SIGLEC9, GZMK, VWA2, SIGLEC6, MAPK13, EPHA4, ADH1B, BMP10, GKN2, TMPO, IL5RA, NCR3, PPP2R5A, GSTM3, CXCL6, SORD, CHST11, LRP8, CA1, EIF1AD, UPP1, F11, FKBP4, DUSP28, EGF, CPN2, SELL, CNTN5, CBLN1, ITIH2, ACTN1, THBS4, TBCB, OMG, LYVE1, TFPI, PDGFRB, HS6ST3, TNR, FKBP1B, PDIA5, ADAMTSL1, SFRP1, HP, CLN5, APCS, GNPNAT1, ZFAND1, HBZ, CRISPLD2, CDH5, AIF1, PSMB4, UBE2F, SEMA3E, ROR1, RNASE3, PAM, RARRES1, FCRL4, KYNU, LGALS3BP, NTRK3, CR1, S100A2, CXCL1, G3BP1, GLIPR1, DECR1, PDE5A, APP, TNFSF15, MTHFD1, GXYLT1, LCT, GDF15, IL6ST, AKR1A1, IGLON5, POGLUT1, CD14, ASGR1, GCA, CTSV, SH3GLB2, PDCD6, C8G, CXCL12, RECQL, ACAA1, FAM151A, SPINK1, PRCP, C1QC, ITLN1, FAM177A1, MAN2B2, AGRN, CDH17, GGH, ALKBH3, UXS1, EFEMP1, CAMK2D, LRPAP1, CACYBP, PGLYRP3, SHH, HGFAC, SNTB1, PDAP1, ASL, ARHGDIB, DAPP1, HTATIP2, CFB, UROD, CA13, VOPP1, RET, TREM2, CBR1, PSAP, LILRA2, EGFR, IGF1R, GNLY, AP2A2, SEMA3C, TPSB2, MMP1, TYMP, QSOX2, SIRPA, MANSC1, POFUT1, GALK1, TPST2, PLAUR, RRM2B, TNFRSF10D, IGDCC4, GNMT, FOLR2, NCAN, NPPB, ANXA2, QDPR, HNRNPAB, NUDT9, SPINK2, TNFAIP8, C11orf68, GSTA1, MFAP2, SPON1, GPT, MTIF3, HAPLN1, TIMD4, UBE2N, PLXNC1, NELL1, ENPP7, TXNRD1, IMPDH1, CHL1, CDON, MANF, SPOCK2, GUK1, IL36R, ACVRL1, CCL7, IGLL1, NME4, PROK2, CXCL16, SLITRK5, IMPA1, AOC1, S100A14, IL20RA, PCOLCE, AIF1L, ADH1C, AGFG1, LTA4H, LYN, LRRC15, LTBP4, EFNA4, AKR1C3, HBEGF, GMPR, ACAT2, RTN4IP1, PGM1, CLSTN2, PENK, FGG, PLXND1, PIP, STC1, PSAT1, PPM1A, NCK2, GNS, DTD2, IL10RB, UST, SELE, B4GALT6, F13B, ANPEP, FSTL4, CROT, ALCAM, VEGFA, CRABP2, IL6R, APOL1, CLEC3B, DEFB1, ESM1, PMM2, BRSK2, AZGP1, VEGFC, TEK, TAC1, DLD, CA6, COLEC12, ITGA2, BTD, DKK2, SERPINA5, CMPK1, APOF, NTN4, VNN2, TWSG1, MPO, IL12B, SEMA7A, SPARCL1, IL2RB, TESC, LAYN, SFTPB, PRSS3, MRC2, DNAJB4, CADM2, YWHAH, IL17RD, TXNDC5, THSD1, CILP2, HAVCR1, MICA, IGFBP3, AMIGO2, SRGN, ARL3, PXDN, IGFBP2, PSAPL1, NID2, GUSB, CLEC1B, ERBB3, DDX19A, PROC, POMGNT2, CAB39, PDLIM4, RNASE6, KLC1, PCDH10, PCSK2, CFHR5, TNFRSF1A, SLIT2, LAG3, CCL14, GUCA2B, F7, F2, MATN4, MMP12, RNASE4, NTRK2, FREM2, REXO2, PRSS27, CACNA2D3, RAD23B, CFHR4, UGDH, SUMO3, ANGPTL3, RPE, CPNE1, HTRA1, UNC5B, RAB5A, PTK7, B4GALT1, CPQ, EPHB6, PYY, GSN, CHRDL2, AKR1C4, TIE1, KREMEN1, PREP, STAMBP, BCAN, ENGASE, GP1BA, FCRL3, CES1, MATN2, DBI, SCIN, BDH2, ISG15, ICAM1, CNTFR, PNLIPRP1, FUT3, CHI3L1, SRA1, B3GNT2, NID1, TSG101, NPL, AK1, S100A9, WFDC5, CFHR2, LECT2, PLCG1, ANXA11, GALNT13, TCN2, GALNT3, PPIL1, CCL25, ARSB, NFASC, ASAH2, SWAP70, BPGM, LILRB2, CTSS, MAPKAPK2, FBLN1, GSTM1, TXNDC15, C5, LDLRAP1, NAP1L4, KLK7, CST6, CRELD1, VAV1, KLK14, FSTL3, LRP11, MINPP1, VAT1, ESD, NQO2, DSCAM, ACBD6, SPINT1, CBLN4, TPT1, PAK4, OAF, CCL11, C1S, TLL1, PCSK1, FABP4, RARRES2, MANSC4, OVCA2, HADH, CD300C, NANS, HEXB, FGFR1, A4GALT, MAPK3, VPS4A, GPNMB, HMBS, CTSZ, TGM2, EFNA3, GRN, QPCTL, BMPER, CLSTN1, MIA, CD200, FCGR3A, PPIA, MFNG, COL15A1, AMY2B, CRYZ, DKK3, SPINK7, GCKR, OLFML3, DOK2, STAT3, ADIPOQ, POSTN, CD177, EFNB2, IGFALS, ARF4, IL7R, SCARA5, MST1, ASF1A, MDGA2, TNC, WFIKKN2, BOC, LINGO1, RNASE2, CCM2, KIAA1549L, CHST4, CEACAM8, TAX1BP3, PKDCC, CXCL2, SEMA4D, F10, CLPS, CCL21, VTA1, CHST1, IVD, PIP4K2A, CTSH, SPARC, CNTN1, MMP8, FH, HHIP, VWC2, TF, NPTXR, ULBP3, XRCC4, PRKCB, HDGF, TPP1, MTRF1L, FOLH1, SPINK5, EDDM3A, MMP7, TIMP2, DNER, UNC5D, PYGL, PDIA3, NMRAL1, NEO1, APOC1, LRIG3, CELA2A, GP5, SEMA6A, BOLA3, TMEM132C, PRSS8, MAX, BTNL8, SUGT1, OSMR, TNFRSF11B, FBP1, FAM20A, EPHA10, PRDX6, PIGR, SCUBE3, SERPINB13, SERPINE1, IGFBP6, BCAT2, ACP1, NTF3, LIFR, CNTN2, DNAJC10, HDAC2, GBP1, SERPINB5, SIGLEC12, IL9, ADH7, NRP2, GFRA2, WFDC1, ALDOC, EIF5A, MIF, DSC2, LGALS2, HS3ST3A1, LSAMP, NCF1, EVL, BMP1, ENTPD6, GABARAPL2, HGF, NLGN1, CHKB, DCLK1, GLCE, APRT, THBS2, GPX7, SCO2, TREML2, ZYX, ART4, CST7, LBP, PDCD6IP, RPIA, PPFIA1, SHBG, TALDO1, SPINK6, OLFM1, NAPA, IL2RA, CD248, ST3GAL6, PRPSAP1, CFD, COCH, REG3A, SIRPB1, ASPN, EPHB1, CASP3, S100A4, IDI1, PF4V1, SELP, MAPK14, NAGK, TSTD1, POR, PGAM2, GLRX, TNFRSF1B, CRTAM, FCRL1, APOE, EPHA2, CD209, SOD3, CST5, CCDC126, GSTO1, PRKCA, RNPEP, NUDCD3, AFM, GLTPD2, ERLEC1, EBI3, SMPDL3A, AFP, NUDT12, NUCB1, DUT, TIRAP, CYB5D2, CTSF, SAA4, APMAP, TMEM190, FETUB, REG3G, TPST1, ACADVL, DYNLL2, PRSS22, RPN1, FER, SERPIND1, POFUT3, LGALS9, HDHD2, HSP90B1, OLA1, PPP1R1A, FCGR2A, GRAMD1C, ASIP, EPHA1, SERPINB1, TINAGL1, LGR5, TMEM132D, IL17RA, RTN4R, RBP4, DCXR, MMP2, CSF2RB, ICAM5, COMP, PRDX1, INHBA, CSF1R, DTD1, AGER, LGALS3, DPT, PLAU, RGMA, IL1R2, METAP1, TP53I3, CFI, CPLX1, TLR3, ACP6, CRK, PCYOX1, COL18A1, ADGRE2, LEFTY2, CST4, SLITRK1, CCL3, ARSK, RDX, LDHA, SH3BGRL2, CCL18, RGMB, DPEP2, MET, PLAT, FAM20B, ISOC1, LIPN, IL15RA, CCL23, PLXNA4, GSTM4, CLIC4, TMEM132B, C6, CRIPTO, ISLR2, ADH1A, PPA1, APOL3, BCHE, LINGO3, HYAL1, SEMA6B, DARS2, KLK13, EDIL3, PCK1, HK3, COL9A1, AHSG, PKP2, LAMC2, ATOX1, THG1L, PLXNB2, ITPA, LOXL3, ITIH1, NT5M, CHAD, MAPRE1, C3, NUDT2, CLEC4G, DPEP1, GNRH2, SMOC1, LMAN2L, BPI, PNP, NSFL1C, ARHGAP25, HRG, SVEP1, KLB, CCL8, GCLM, SERPINA11, CLEC11A, CCL3L3, FABP1, FCN3, CLIC1, TNXB, PRTN3, TFF1, LANCL1, ANGPTL1, ALAD, IGFLR1, CD8A, RNASE1, NOTCH3, A1BG, HAGH, UGT1A1, PLD3, USP15, FGF7, APOA4, IFNL3, UFC1, HSPH1, AGT, PCBD1, IDUA, CADM1, CHGB, COL10A1, PI3, RETN, PRSS1, TLR1, PLA2G2A, ARFIP1, IGFBP7, TFF2, MYBPC1, XCL2, MGAT2, HSPG2, DNAJB11, FCGR2B, CRAT, ACYP2, FAM3D, IGF2R, FKBP7, SIRPG, C1QL1, GLO1, ANXA7, HAPLN4, OBP2B, NRP1, WFIKKN1, ANXA4, NAAA, KLKB1, TNFRSF19, BIN1, RHOC, NTM, LEAP2, EPHA5, STX8, GPX1, ANTXR2, DPP7, ROR2, KL, CD46, CD68, PDXK, CSRP1, MDGA1, ACADM, CREB3L4, JUND, BDNF, CREG1, MFGE8, DDOST, TIMP3, IL1RAP, GRB2, PRKCSH, CPM, SLAMF1, NPW, BMP7, APEX1, MAPK9, FSTL1, FAM171B, ENPEP, MDH2, COL6A2, AKR7A3, SERPINA4, ADAM23, P4HB, SERPINA12, SEZ6L, CD72, IL12RB1, CHGA, SLAMF7, MANEA, TMEM132A, CD5L, IGSF8, MASP1, SEMA4A, ST3GAL1, MAP1LC3B, MGAT4B, ADH5, NADK, SLITRK6, CRP, HSPA13, CAPG, PLEK, TNFAIP3, CCL15, PNLIPRP2, IL22RA2, PSG7, TAPBPL, MMP10, DAPK2, REG1B, RFK, DDX6, CXCL11, PHPT1, SIGLEC5, PGLS, MMP19, CCL16, FGFR3, NPNT, DLL4, SIGLEC7, DECR2, CCDC134, DNAJC30, C1QTNF3, GREM1, NPTX2, CDNF, NT5C, DEF6, IFI16, CRTAC1, GMPR2, CHMP2A, CA10, PPID, CYB5R2, PLXNA1, REG1A, MXRA8, NMT2, MMP9, SFTPD, MFAP4, IL23R, FLII, PDCD1LG2, AIDA, NCR1, LILRA6, SARS2, CCNH, ENTPD1, IDI2, FASN, NQO1, ADAMTSL2, NTNG1, KLK11, LY86, ABLIM3, PF4, TRIM3, DDX19B, DMKN, EIF4B, MATN3, SRL, PPIC, CTSO, COLGALT1, TMEM106B, RAB6B, DPY30, RSPO3, CLMP, NDST1, WFDC2, SPINT3, CX3CL1, SERPINA1, ENTPD5, CAT, NOTUM, GCDH, CD200R1, OGN, PATE4, MAN1A2, CNP, PPIE, HEBP1, PTGDS, EFNA5, FIS1, SH3BP2, PDGFD, EPHB2, IL16, TNFSF12, WIF1, XPNPEP1, PSG4, CEL, ERAP2, LEPR, SFRP4, PDGFRL, AKR1D1, SPON2, ADAM22, ENG, CCT5, TRABD2A, SMAP1, SAR1A, RBM17, PDLIM1, COL6A1, CHST9, KIRREL2, ACAT1, GAA, ARRB1, HIBCH, DSC3, PLEKHA7, APOBEC3G, FMOD, BOLA1, FAHD1, CCL28, PPCS, FUT5, TRIL, C1RL, SMTN, ACAN, STARD5, LYPD3, JAM3, DUSP13B, NDNF, SERPINA10, NCAM2, LILRB3, NPDC1, AMY2A, PROS1, PIANP, CCDC80, MAPRE2, ICOSLG, APOH, PARK7, LRP10, CLINT1, NOG, CR2, PLA2G12B, CLEC12A, FKBP2, SERPINF1, SERPING1, C7, NUDT5, PDCD5, SLAMF6, FYN, CA11, C4BPA, ECI2, ATF6B, PCDH9, DSG2, VCAM1, IL18RAP, DKK1, NLGN2, NMI, AGRP, SCG3, PPIH, NMB, YWHAG, INHBB, MYOM2, S100A16, DTYMK, REG4, DLK2, NOTCH1, KIR2DL4, IL18BP, RSPO1, SIGLEC14, COL2A1, HINT1, CTSB, BPIFB1, CNTN4, CD4, FCN2, PSG3, GMFG, ANGPT2, CALCOCO2, ITIH5, GFRAL, GLRX3, SERPINA3, EPB41, LGR4, FCRL6, S100A7, ALDH3A1, PCSK7, SMPD1, PNKP, SEMA5A, SERPINH1, ACOT13, UBLCP1, GOLM1, SULT2A1, SPOCK3, TFRC, CST1, ECH1, TBL2, GAS1, LPO, CCL17, AMBP, PSMB1, CPXM1, UNC5C, SLPI, PTPRU, C1QTNF5, UGT1A6, PCOLCE2, SAA2, MX1, CRKL, HS3ST3B1, CLIC5, GHR, NT5C2, IL27RA, PPT1, VWA1, FLRT2, GSTT2B, ERAP1, PRG3, SRI, MDK, IL18R1, EPHB4, MCL1, DNAJA4, MICB, ANGPTL4, CRISP2, CPB2, SHC1, MGAT4C, LRRC4C, SCUBE1, APOC3, LILRB5, DNAJB12, NFU1, CFHR1, NME2, MLN, FUT8, HTN3, COLEC11, ADAMTS5, SECTM1, FAP, FBLN5, CRYBB1, BPHL, TPSAB1, FAS, ATP1B2, ENO3, CRLF1, CHMP2B, MGP, CPZ, ADSL, SPINT2, LHB, STMN1, KRT1, TGFBR3, RTP4, UBE2K, GRHPR, KIR2DL3, FAH, IL1RN, PRSS57, CTRB2, CALCB, FGF2, CTSA, CHST12, DCN, LAP3, TYRO3, TPI1, GREM2, F5, PTGFRN, TRIP10, CD58, SCARF2, AP1G2, KRT5, ANG, CD300A, MYOC, THBS3, MBL2, FCGR3B, ADAMTS13, FOLR3, LY75, PLA2G7, SNX8, LILRA5, ARHGAP1, GSR, TNFRSF6B, ALPP, KPNA6
Column: mmc10.xlsx-Sheet1-Unnamed_2

Paper: PMC11214373 (part 3 of 5)
